Paper: PMC6414176
Gene lists read by software from the paper's tables and supplementary files (Rummagene). Names were converted to human gene symbols, whatever the organism studied; row order is not kept.

Column: ijmm-43-04-1709.nxml--Gene_symbol
Caption: COL6A1, COL5A2, COL6A2, ITGA5, FBN1, CTGF, ITGA4, PDGFRB, LUM, PPIB, MMP14, ITGA11 and COPB1 (**Table II**)  Degrees of the top 19 key genes in the protein-protein interaction networkCOL1A1COL1A2DCNCOL3A1FN1MMP9COL6A1COL5A2COL6A2ITGA5FBN1CTGFITGA4PDGFRBLUMPPIBMMP14ITGA11COPB1
Genes (19): CCN2, COL1A1, COL1A2, COL3A1, COL5A2, COL6A1, COL6A2, COPB1, DCN, FBN1, FN1, ITGA11, ITGA4, ITGA5, LUM, MMP14, MMP9, PDGFRB, PPIB
